Paper: PMC12414843
Source: Rummagene, which extracts columns of genes from supplementary tables. Genes are given as human symbols even where the study used another organism, and not in the table's order.

Column: main.nxml-Table_2-Protein
Genes (17): BCL2L13 CAST CLIP1 COL11A1 COL2A1 COL6A1 COL6A2 LUM MB PLIN3 PZP RPL21 SETD7 THBS1 TJP1 TNC TUBB3
